Paper: PMC10625600
Source: Rummagene, which extracts columns of genes from supplementary tables. Genes are given as human symbols even where the study used another organism, and not in the table's order.

Column: 41467_2023_42546_MOESM4_ESM.xlsx-Supplementary_Data_1-Unnamed_5
Caption: Following observations of a T2**1**  Supplementary Data
Genes (110): FOXC1 GSE1 STAU2 TCF20 CEP192 LRRC8D ZFAND5 MRTFA NEDD1 KIDINS220 SIPA1L3 YLPM1 SF1 EMSY RAD54B PCM1 IP6K2 ARMC7 RNF169 NDFIP1 ISY1 MINDY4 APPBP2 SLC35B3 BUB1 SDC4 RGPD5 CEBPB ID1 PHLPP1 MID1IP1 OBI1 DIDO1 ELF2 EIF4ENIF1 PLIN2 NUP85 TENT2 LCOR KIAA0586 NUP205 ELAVL1 SLF2 EXTL2 B4GALT5 KRT222 CLSPN KCNN4 ZNRF1 ZFP36L2 DLG5 SGO1 MED23 TNRC6C PTPRK SERPINE2 DNAJC15 ZBTB40 ODF2 TIMM22 NANP ESRP2 ETV3 ZKSCAN1 TFAP4 RREB1 ELAVL2 EXO1 PABPN1 MCM3AP BRF2 TAF7 GRB10 GLE1 LONP2 TCEAL4 CDCA3 NCOR2 NUP98 ARID1B FAM53C MCM8 PIAS4 MAN1B1 MISO1 CDC25B MYCBP2 KLF16 IGF2BP3 AHCTF1 NUP188 SMARCC2 SMG7 SLC39A10 RNF115 ZNF503 SCAMP4 WEE1 FEM1A SIK3 AHDC1 SECISBP2 TCF3 SENP6 TUT1 BANP SGO2 MAD2L1BP SERPINB8 PRELID1

Column: 41467_2023_42546_MOESM4_ESM.xlsx-Supplementary_Data_1-Unnamed_10
Caption: Following observations of a T2**1**  Supplementary Data
Genes (112): BANP MAN1B1 SASS6 AHCTF1 PIAS4 LONP2 TNRC6C TFAP4 MIS18BP1 CDK17 APPBP2 GJB2 MAD2L1BP RNF169 GSE1 GRB10 CEBPB ZFAND5 TCF3 PLIN2 DIDO1 ISY1 DNA2 B4GALT5 YLPM1 SCAMP4 FEM1A FAM53C BUB1 JAG1 GLE1 SPEG NCOA4 PABPN1 ELAVL2 ZKSCAN1 NUP205 BRF1 VPS72 CDCA3 NDFIP1 SMARCC2 MCM3AP ETV3 ZNF503 SERPINB8 ZNF557 DLG5 LCOR TAF7 SECISBP2 EXTL2 CEP192 SERPINE2 SENP6 OBI1 CFAP97 BRF2 CDC25B SMARCC1 STAU2 RTTN KLHL8 SLF2 RGPD5 KLF16 TIMM22 DNAJC15 IGF2BP3 AHDC1 ARID1B SGO1 PRELID1 SDC4 RAD54B KAT5 OFD1 RNF115 SF1 B3GNT2 PTPRK ODF2 WEE1 KIAA0586 TGFB1I1 TCF20 KCNN4 EXO1 NCOR2 GGCX ZBTB40 ZNRF1 MED11 PCM1 MED23 EMSY ID1 ELAVL1 TPR MAGEA2 NUP85 SIPA1L3 NUP98 MID1IP1 EIF4ENIF1 ELF2 ATF7 MYCBP2 RREB1 NUP188 PHLPP1 ZNF800

Column: 41467_2023_42546_MOESM4_ESM.xlsx-Supplementary_Data_1-Unnamed_15
Caption: Following observations of a T2**1**  Supplementary Data
Genes (37): FBRS AHCTF1 LGALS8 YLPM1 RNF169 PCM1 CEBPB NIBAN1 MYCBP2 OBI1 CEP350 ELF2 SGO2 ITFG1 AHDC1 SENP6 MCM3AP ZNF281 NUP85 FEM1A C17orf75 EXO1 GLT8D1 B3GNT2 ODF2 GRB10 KIAA0586 MID1IP1 ZBTB40 ID1 APOB NUP88 CBX2 CREB1 CDC25B ZFAND5 TNFRSF12A

Column: 41467_2023_42546_MOESM4_ESM.xlsx-Supplementary_Data_1-Unnamed_20
Caption: Following observations of a T2**1**  Supplementary Data
Genes (43): OBI1 GRB10 MYCBP2 YLPM1 NEU1 FAM53C ZBTB40 ID1 OFD1 FEM1A C17orf75 WEE1 AHCTF1 CBX2 CEBPB STK32C SPTBN2 KIAA0586 ODF2 NUP85 TNFRSF12A PCM1 EXO1 ELF2 ZNF281 MID1IP1 NIBAN1 SGO2 SENP6 CDC25B CEP350 TPR CEP192 B3GNT2 ZFAND5 BRIP1 AHDC1 SPEG GDF15 MCM3AP NDFIP1 RNF169 PKN3

Column: 41467_2023_42546_MOESM4_ESM.xlsx-Supplementary_Data_2-Unnamed_5
Caption: Following observations of a T2**1**  Supplementary Data
Genes (9): KRT9 OXNAD1 SYNGR3 CALML5 TSPAN13 PCBP4 FYTTD1 NME3 CCDC171

Column: 41467_2023_42546_MOESM4_ESM.xlsx-Supplementary_Data_2-Unnamed_10
Caption: Following observations of a T2**1**  Supplementary Data
Genes (11): MT1E DAD1 SYNGR3 AIF1L MT1X HRNR ZDHHC3 COX7A2L METTL2B CCDC171 KRT9

Column: 41467_2023_42546_MOESM4_ESM.xlsx-Supplementary_Data_2-Unnamed_15
Caption: Following observations of a T2**1**  Supplementary Data
Genes (8): PCBP4 UBC NME3 OXNAD1 FYTTD1 CCDC171 PTOV1 SNAPC1

Column: 41467_2023_42546_MOESM4_ESM.xlsx-Supplementary_Data_2-Unnamed_20
Caption: Following observations of a T2**1**  Supplementary Data
Genes (5): SNAPC1 SYNGR3 PTOV1 UBC CCDC171

Column: 41467_2023_42546_MOESM4_ESM.xlsx-Supplementary_Data_3-Unnamed_2
Caption: Following observations of a T2**1**  Supplementary Data
Genes (80): TAF7 PIAS4 SENP6 NDFIP1 MCM3AP ODF2 SIPA1L3 NUP188 SGO1 EMSY SLF2 NUP85 RGPD5 CEP192 PHLPP1 GLE1 LONP2 ZBTB40 ID1 BRF2 TCF20 YLPM1 AHDC1 PRELID1 EIF4ENIF1 FEM1A MED23 RAD54B ETV3 EXTL2 PABPN1 CEBPB ISY1 CDC25B SECISBP2 KCNN4 MAN1B1 RNF169 GSE1 DNAJC15 BANP STAU2 ZNRF1 BUB1 TIMM22 TNRC6C ZKSCAN1 ZFAND5 TCF3 AHCTF1 SERPINB8 ZNF503 LCOR PCM1 MYCBP2 RREB1 FAM53C SCAMP4 DLG5 OBI1 EXO1 PLIN2 KLF16 NCOR2 SMARCC2 SF1 MAD2L1BP ELF2 WEE1 PTPRK CDCA3 APPBP2 NUP98 MID1IP1 KIAA0586 GRB10 DIDO1 ARID1B SERPINE2 NUP205

Column: 41467_2023_42546_MOESM4_ESM.xlsx-Supplementary_Data_4-Unnamed_5
Caption: Following observations of a T2**1**  Supplementary Data
Genes (11): TNFRSF6B TRPM4 ZDHHC20 ELAVL2 RUNX1 C11orf68 TCF7L2 DPY19L3 PHLDA1 YLPM1 C18orf21

Column: 41467_2023_42546_MOESM4_ESM.xlsx-Supplementary_Data_4-Unnamed_10
Caption: Following observations of a T2**1**  Supplementary Data
Genes (91): DLG5 JCAD ITGB4 ARG1 ASF1B PHLDB2 MISP SLC38A2 TMC4 LGR6 RNF31 CIZ1 COPRS TCF7L2 SLCO4A1 MT1F MBNL2 RUNX1 KRT2 FLYWCH2 UHRF1 UBE2C HOXB8 CNTNAP3 NSD3 YLPM1 CSNK1E KRT19 SLC2A1 CRIPT KCNN4 SLC2A3 VSNL1 S100A7 SLC20A1 PCMTD2 NEBL ATP5F1B CD9 KITLG SEMA4B NUDT17 AREG ICE2 PIAS3 KNTC1 TMSB4X EREG MTCL1 KANK2 ID1 DLGAP5 RPLP1 SOX9 FANCA TBL1XR1 LDB1 CRIP1 F3 SPC25 DCD PHLDA1 CHD5 TRMT61B MINDY4 NFIL3 ZFP36L2 ELAVL2 ABCC2 TESC AHNAK RTN2 GLRX ESRP1 CCDC93 ELAVL1 MT1E CEP55 IRS1 TNFRSF6B SPECC1L LIME1 ZMYND11 NR2F1 SLC29A1 MT2A NR2F2 IRF2BPL AKAP12 PDZD8 ANXA3

Column: 41467_2023_42546_MOESM4_ESM.xlsx-Supplementary_Data_4-Unnamed_15
Caption: Following observations of a T2**1**  Supplementary Data
Genes (90): ASF1B TMEM41B ID1 EVPL PHLDB2 ORC6 CBFB COL18A1 PDZD8 QPCTL SEMA4B VSNL1 CNTNAP3 APOBEC3F TMSB4X LIMD2 RBPMS CD109 SERPINE2 FRAS1 TNFRSF6B SRR FADS1 SQLE EIF4A2 MT1F ELAVL2 CRTC3 OCLN F3 CDA H1-0 SLC2A3 CD9 PHLDA1 IRS1 RBCK1 NFIL3 TMT1A KCNN4 TCF7L2 TBL1XR1 SLC20A1 FLYWCH2 CPNE7 SLC30A9 ABCC2 CSNK1E COL6A2 DSN1 HOXB8 EREG LAMA5 FYCO1 TESC GRB10 AREG TP53I11 H1-10 SUDS3 LRATD2 WRAP73 MTCL1 IRF2BP2 PITPNC1 IRF2BPL CBLL1 TBL1X NR2F1 SLCO4A1 PPP1R18 COPRS AKAP12 SLC2A1 LIME1 CAVIN3 PCMTD2 JCAD PTPN9 SLC29A1 UBAP2L NQO1 LSM14B LGALSL ELAVL1 CDH3 ANO1 NEBL AHNAK NECTIN3

Column: 41467_2023_42546_MOESM4_ESM.xlsx-Supplementary_Data_5-Unnamed_5
Caption: Following observations of a T2**1**  Supplementary Data
Genes (21): POLB OXR1 RALGPS2 MKI67 GLUL WLS GBP2 CD55 HK2 ASMTL SLC26A2 MEF2A ASNS SLC5A3 GPD1 PDE9A ABHD3 CDK6 BAZ1A ADAT3 PLAT

Column: 41467_2023_42546_MOESM4_ESM.xlsx-Supplementary_Data_5-Unnamed_10
Caption: Following observations of a T2**1**  Supplementary Data
Genes (75): TRMU GLUL GBP2 SLC5A3 MRPS6 YOD1 GTPBP4 SIK3 MEF2A FH MANEA UGT8 GSDMA ABAT SLC26A2 CBR3 TPM1 GRPEL2 RTN4IP1 GOT1 CISD1 PCNP CCDC127 CFAP298 HK2 HSPG2 CTSB UTRN CGN PLAT DNAJC14 NDUFAF4 SOAT1 PLA2G4A CLU PDE9A ELP5 RALGPS2 ESRRA PROS1 ADAT3 BAZ1A LRRC8C ASNS KCTD14 MPC2 BPGM BCAM VDAC3 SAT2 GPD1 ASMTL FZD1 TRMT10A TMTC2 NOCT TIMP1 ERBIN OXR1 CDK6 RELB POLB SCN1A MAN2B1 CD55 BLVRB CDK5RAP2 FAM20C ABHD3 CYP4F2 HTD2 PTGS2 SNCA WLS UNC50

Column: 41467_2023_42546_MOESM4_ESM.xlsx-Supplementary_Data_5-Unnamed_15
Caption: Following observations of a T2**1**  Supplementary Data
Genes (76): YOD1 MPC2 PRSS1 ASMTL GPD1 NPM1 SAT2 FIRRM TUBB3 CTSB NT5C2 PLAT S100A13 ABHD3 ADAT3 CD55 LMAN2 TPM1 HTD2 RTN4IP1 POLB HK2 SCN1A GLUL FH CDK6 CDKN1A SLC35D1 MKI67 TRMT10A HDIP1 NDUFAF4 PEDS1 CLU OXR1 HEMK2 DNAJC14 HEATR3 ASNS CISD1 LRRC8C GTPBP4 FZD1 TRABD CCDC127 SLC5A3 PROS1 MEF2A GBP2 ATAD3B PDE9A HCN1 SIK3 FAM20C PAAF1 FIS1 CFAP298 SNCA ASPRV1 CHKA TRMU SLC26A2 ALDH3A2 LGALS3BP HSPG2 CGN KANK1 RALGPS2 BAZ1A WLS LGALS7 UTRN PTGS2 PLA2G4A FLG KCTD14

Column: 41467_2023_42546_MOESM4_ESM.xlsx-Supplementary_Data_6-Unnamed_4
Caption: Following observations of a T2**1**  Supplementary Data
Genes (38): FLYWCH2 SEMA4B MTCL1 ID1 SLC2A3 HOXB8 ABCC2 COPRS AHNAK TESC SLC29A1 CD9 TMSB4X F3 ASF1B AREG PDZD8 JCAD NR2F1 SLCO4A1 SLC2A1 NFIL3 PHLDB2 TBL1XR1 ELAVL1 CSNK1E KCNN4 VSNL1 NEBL CNTNAP3 EREG IRS1 AKAP12 PCMTD2 LIME1 IRF2BPL MT1F SLC20A1

Column: 41467_2023_42546_MOESM4_ESM.xlsx-Supplementary_Data_7-Unnamed_4
Caption: Following observations of a T2**1**  Supplementary Data
Genes (30): DNAJC14 FAM20C CTSB SIK3 CCDC127 KCTD14 TRMU CISD1 TPM1 SCN1A HSPG2 PLA2G4A GTPBP4 SNCA RTN4IP1 NDUFAF4 YOD1 PTGS2 FZD1 CLU PROS1 CGN MPC2 FH UTRN LRRC8C HTD2 SAT2 TRMT10A CFAP298

Column: 41467_2023_42546_MOESM4_ESM.xlsx-Supplementary_Data_7-Unnamed_6
Caption: Following observations of a T2**1**  Supplementary Data
Genes (20): PDE9A BAZ1A ASMTL HK2 GPD1 OXR1 ADAT3 CD55 RALGPS2 SLC26A2 ASNS WLS GLUL POLB SLC5A3 PLAT CDK6 GBP2 ABHD3 MEF2A
